Paper: PMC4143718
Gene lists read by software from the paper's tables and supplementary files (Rummagene). Names were converted to human gene symbols, whatever the organism studied; row order is not kept.

Column: 1753-6561-8-S1-S26.pdf-1-Unnamed_1
Genes (11): B4GALT4, DNASE1L3, FLNB, MAP4, MLH1, MUC13, PPP2R3A, PROK2, RAD18, SUMF1, ZBTB38
